Paper: PMC9061032
Gene lists read by software from the paper's tables and supplementary files (Rummagene). Names were converted to human gene symbols, whatever the organism studied; row order is not kept.

Column: JO2022-7715689.nxml--Protein
Caption: SER726, GLU695, and LYS769. 4g showed hydrogen bonding with ILE699 and ARG766 (Figures 5(u)–5(y)). **Table 5**  Some common amino acid residues involved in interaction with target proteinsCTNNB1BRCA1BRCA2AKR1C2ESRHER-2RHEBPLAURPR
Genes (8): AKR1C2, BRCA1, BRCA2, CTNNB1, ERBB2, ESR1, PLAUR, RHEB
